Paper: PMC8320775
Source: Rummagene, which extracts columns of genes from supplementary tables. Genes are given as human symbols even where the study used another organism, and not in the table's order.

Column: fcell-09-655819.nxml--Gene
Caption: in the development of PD. To date, at least 23 loci and 19 genes (**Table 1**)  The genes associated with the pathogenesis of PDPARK1PARK2PARK3PARK4PARK5PARK6PARK7PARK8PARK9PARK10PARK11PARK12PARK13PARK14PARK15PARK16PARK17PARK18PARK19PARK20PARK21PARK22PARK23
Genes (15): CHCHD2, DNAJC6, EIF4G1, FBXO7, GIGYF2, HTRA2, LRRK2, PARK7, PINK1, PLA2G6, SNCA, SYNJ1, TMEM230, UCHL1, VPS35

Column: fcell-09-655819.nxml--Locus
Genes (18): ATP13A2, CHCHD2, DNAJC13, DNAJC6, EIF4G1, FBXO7, GIGYF2, HTRA2, LRRK2, PARK7, PINK1, PLA2G6, PRKN, SNCA, SYNJ1, UCHL1, VPS13C, VPS35
